Paper: PMC6113209
Gene lists read by software from the paper's tables and supplementary files (Rummagene). Names were converted to human gene symbols, whatever the organism studied; row order is not kept.

Column: 41419_2018_Article_877.nxml--Gene_symbol
Caption: correlated with advanced and metastatic disease and poor prognosis. Among the most highly expressed **1**  The 10 up and 5 down-regulated genes in the EGC and AGC groupsCST1COL10A1ESM1COL11A1HOXC8THBS4KLK6SFRP4BAATCST2APOC3TMPRSS15OTOP3APOBCYP3A4
Genes (15): TMPRSS15, APOC3, APOB, CYP3A4, BAAT, ESM1, CST2, COL11A1, CST1, KLK6, OTOP3, SFRP4, THBS4, COL10A1, HOXC8
